Paper: PMC7941712 (part 1 of 2)
Source: Rummagene, which extracts columns of genes from supplementary tables. Genes are given as human symbols even where the study used another organism, and not in the table's order.

Column: 40478_2021_1135_MOESM14_ESM.xlsx-Table_S6B_Primers-Table_S6B_List_of_primers
Caption: vectors and sgRNA target sequences used in this study are listed in Additional file **14**  Additional file14
Genes (6): ZFTA CCND1 LMX1B RPS18 L1CAM NFKBIA

Column: 40478_2021_1135_MOESM9_ESM.xlsx-Table_S1B_293T-FUS1_10kb-Unnamed_8
Caption: 2**9**  Additional file9
Genes (340): RAI1 NPTX1 LCN12 HSPA6 ZBED8L MAMDC4 TRIM7 ACAP3 KLF9 IMPDH1 TNFRSF18 RNF103-CHMP3 HSPE1 GATA5 MAP4K2 PLIN1 LINGO1 TMEM68 LCOR ADORA2A AP5B1 DNAJA1 ULK1 SNTB2 RASA4 SAMD11 LMX1B TSPAN33 KLRG2 PRMT5 DUS2 ESX1 SRM TNFRSF13C PRDM2 WDR74 UNCX XPNPEP3 PWWP2B UBXN7 ANG GAREM2 PLXNB2 ANKRD65 UCKL1 OAT FBXL14 CENPX PTP4A3 MDM4 MKNK2 CBX4 LEFTY2 ADAP1 H3C12 PPEF1 SMARCA1 STC2 MUC5AC RNASE11 CHMP3 C2CD4C SLC33A2 TCF7L2 ASPNAT USP24 HES6 PPP6R3 UBL4B ATP5MGL APOLD1 MERTK MUC2 ADAMTS7 TGIF2 RPL7 RNF213 SLC25A10 HRAS JUND FADD AIRE REXO1 ITPKC CBFA2T3 HMGB1 CISH NKPD1 PACSIN3 ZKSCAN2 ZDHHC8 ARL16 KLHL15 CCND1 AKT3 AKR7A2 FRMD8 PFKL MXRA8 SPINDOC IQCN KLF12 SHF ZNF655 FMC1-LUC7L2 SSR4 LRRC56 UBB MYBL2 LUC7L2 PIK3R2 USPL1 TMEM201 GIT1 RRM2 COQ8B FURIN ELAVL3 GHR SLC49A3 C2orf42 ATP5ME SPATA6 UBC DNM1L DOT1L PUSL1 IBA57 FN3K HIPK1 NCOA2 NEMF SRRT HLA-DMA H4C8 ENGASE B4GAT1 ZNF768 ST13 LBX1 ALS2CL LTA4H CERK HES7 MBLAC1 NDUFAF3 OVOL1 RNASEH1 NDUFS7 TGIF2-RAB5IF TTLL10 BRMS1 RIN3 RRAGD KCTD2 RMND5A CCDC183 MARCHF7 P4HB BCAP31 PCGF5 POLR3E GMCL1 HGS DOK7 ACE ZNF608 DVL1 LASP1 HTRA3 HOXA10 C8orf88 SYNM COL6A1 NTN1 SSBP4 B4GALT6 RDH10 ICOSLG DPEP2 MID2 ADCK5 EFNA1 IDH3G LRP3 TRA2B NR5A1 CCDC117 AP3D1 RHPN1 TRIM41 LFNG CNIH2 GLT1D1 KCNQ2 CYB5R3 METTL26 ELF4 TENT2 GMEB2 ALOXE3 ELL3 PRKACA DPP9 HGFAC AVPR2 RNF223 STX5 KNL1 MICA IMP4 VWA1 MEGF6 FBXW5 GNG12 VASN DECR2 DALRD3 HMGN4 ILF2 WNT11 SLC66A1 LURAP1 ARHGEF10L ARFGAP2 FAM89A FMC1 TIA1 CYP11A1 TCIRG1 RS1 RABL6 DDIT3 LNPEP HSP90AB1 TRIP6 MPZL1 VDAC1 BSG KCNH6 PLXDC1 RELA BRD1 CYP27C1 SRPK3 FBXO31 KMT5C GAPDH ZBTB46 ZBTB44 BRD2 MLST8 SERF2 RHOB WNT7B HOXC5 SLC50A1 NPR1 ZNF839 RAB1B MAP1LC3B MSLN HEATR6 USP10 LRRC14 C8G GPR20 CALML6 SPECC1L MRPL23 DGCR6 GAL3ST2 GBX1 GUK1 SMAD6 IGF2 P2RX5 ANKRD13B GJC2 TAF6 ITCH ZNF747 MIDN SLC12A9 CBX2 TGS1 PPP3CB MBD6 RENBP L1CAM MAFG AGBL5 HLA-DOA TRPV3 COL20A1 PGF SCMH1 DDX49 POLG SERPING1 NCOA7 MCRIP2 TNFRSF14 PCYOX1 S100A2 RNASE4 TMIE PYCR1 SLC25A45 MORF4L1 PRXL2B NRARP ZFTA ABCD1 CBARP NFAT5 LRRC14B HOXA9 MAPKAPK3 EPHB4 DGKZ SRF ZNF184 HEG1 RCOR2 POLR3GL PAMR1 SKIL NDST1 COPE APTX RPL26L1 ITPRIPL1 NPIPA8 KIF7 VAV2 ODC1 RAC3 C1QTNF8 HSPE1-MOB4

Column: 40478_2021_1135_MOESM9_ESM.xlsx-Table_S1B_293T-FUS1_10kb-Unnamed_16
Caption: 2**9**  Additional file9
Genes (340): CEP290 TGIF2 HES6 ZBTB44 STX5 LEFTY2 COQ8B CERK TRPV3 RPL26L1 SLC12A9 NDUFAF3 NRARP RAI1 ITPRIPL1 COL20A1 SLC25A10 ANG TTLL10 LMX1B GNG12 BRD1 VDAC1 ST13 TAF6 TENT2 H3C12 TCF7L2 MERTK DPP9 ZNF608 SLC33A2 NKPD1 ZDHHC8 B4GALT6 WDR74 TMEM68 ADORA2A ZKSCAN2 SSBP4 ICOSLG HTRA3 NEMF HOXA10 GMCL1 LRRC14B PIK3R2 FRMD8 METTL26 PLXNB2 ODC1 EPHB4 C8G UBXN7 H4C8 CCND1 RAC3 IGF2 WNT11 ABCD1 PCGF5 NTN1 GAPDH CISH FN3K MIDN MAPKAPK3 FURIN HLA-DMA NPR1 RMND5A KNL1 EFNA1 HMGB1 ANKRD65 HSPE1 RNF103-CHMP3 MPZL1 NPTX1 SRF USP10 WNT7B KCTD2 FADD MKNK2 RNASE4 PAMR1 L1CAM PWWP2B MORF4L1 LFNG ALS2CL MLST8 FBXL14 SLC25A45 S100A2 DVL1 UNCX MID2 KCNH6 C2CD4C MUC5AC VASN IBA57 DPEP2 TRA2B C8orf88 ILF2 DNAJA1 GMEB2 PLIN1 FBXW5 ENGASE KMT5C ARL16 HSPA6 GPR20 COL6A1 UBB CYP27C1 HGS MAMDC4 TRIM7 LBX1 HIPK1 ZNF655 SLC66A1 MEGF6 DALRD3 ZBED8L PCYOX1 ADCK5 ATP5MGL STC2 NCOA7 SERPING1 APOLD1 RENBP ZFTA ALOXE3 GLT1D1 RRAGD P4HB PPP6R3 BCAP31 IDH3G RIN3 VWA1 LCN12 DDIT3 ELF4 C1QTNF8 LASP1 UCKL1 CYP11A1 HSP90AB1 LNPEP LCOR PRMT5 CCDC117 LRP3 BSG UBC ZNF839 CBX4 HMGN4 NFAT5 APTX CBARP GHR SLC50A1 SPINDOC POLR3GL NDST1 LUC7L2 BRMS1 OVOL1 RS1 PPP3CB TGS1 CHMP3 BRD2 TMEM201 CBFA2T3 GJC2 LTA4H GATA5 TCIRG1 ULK1 TNFRSF18 NR5A1 H2AC17 SSR4 GBX1 DGKZ POLR3E PRDM2 OAT GIT1 HES7 C2orf42 PRXL2B ELAVL3 SAMD11 TRIM41 ZNF747 JUND DUS2 ESX1 IMPDH1 DGCR6 LRRC14 ACE TNFRSF13C RPL7 PGF ELL3 AKT3 KIF7 HLA-DOA MAP1LC3B KLF9 MSLN NCOA2 DOT1L PPEF1 VAV2 PYCR1 SRM FMC1-LUC7L2 DDX49 ARHGEF10L KCNQ2 SMAD6 PACSIN3 RNASEH1 UBL4B GAREM2 ADAP1 USPL1 HOXA9 ASPNAT HRAS SHF RASA4 SLC49A3 RNASE11 SRPK3 RELA SMARCA1 PTP4A3 PLXDC1 MDM4 ITPKC RNF213 AKR7A2 AVPR2 ANKRD13B KLHL15 ZNF768 DOK7 COPE DECR2 TNFRSF14 PFKL SKIL RHPN1 CNIH2 AGBL5 HEATR6 RHOB SCMH1 ZNF184 PRKACA HGFAC TMIE NDUFS7 USP24 TGIF2-RAB5IF ZBTB46 KLRG2 TRIP6 ATP5ME IMP4 RABL6 HSPE1-MOB4 MBD6 RCOR2 FAM89A MBLAC1 DNM1L NPIPA8 TSPAN33 SYNM ITCH NPIPA7 GUK1 MUC2 ACAP3 LURAP1 MICA MAFG CCDC183 IQCN ARFGAP2 MYBL2 SERF2 RRM2 CBX2 SPATA6 MXRA8 CYB5R3 XPNPEP3 KLF12 AP3D1 FBXO31 AIRE RDH10 MCRIP2 HEG1 LRRC56 GAL3ST2 TIA1 SRRT RAB1B AP5B1 SNTB2 LIX1L SPECC1L ADAMTS7 MAP4K2 P2RX5 PUSL1 RNF223 CALML6 MRPL23 POLG HOXC5 REXO1 LINGO1

Column: 40478_2021_1135_MOESM9_ESM.xlsx-Table_S1C_293T-S486E_10kb-Unnamed_8
Caption: 2**9**  Additional file9
Genes (242): RAB39A JAK2 FBXO31 COPE ZFTA ZBED8L CCSER1 ESX1 USPL1 B4GAT1 ZKSCAN2 FMC1 POLR3E RRM2 MORF4L2 ACOT7 FMC1-LUC7L2 TNFRSF13C TSC22D4 SACM1L H3C12 DNAJA1 GPR20 GAL3ST2 CCT4 DNM1L POLR3GL ALOXE3 TRIM41 CDPF1 TGDS MTERF3 TRIM7 GPR180 STAG2 RXRB FRMD8 SLC50A1 SLC35F2 NYAP1 B4GALT6 RRAGD MDM4 H4C8 BIRC6 IDH3G L1CAM DVL1 NPTX1 NDUFS7 CCDC117 GUK1 ARHGEF10L ZNF655 NEMF ZNF768 HOXA9 UBB MEGF6 COL20A1 CCSAP SAPCD2 NCOA2 UAP1L1 HMGB1 FBXL14 GJC2 SPATC1L PCYOX1 SCMH1 FADD SSR4 KMT5C HES7 AVPR2 ANKRD13B LBX1 SAMD11 SMAD6 BCAR3 PPEF1 SPINDOC ENPP3 LMX1B RING1 CISH SLC33A2 IBA57 ADCK5 NKPD1 PSMA3 NAE1 ST13 UBP1 POU2F1 CBARP BRMS1 TMEM107 TMC6 HSPE1-MOB4 MED23 HSPA8 RS1 LUC7L2 PTP4A3 DDX49 DDIT4 ZNF592 LY6G6D GNB2 TUBA4A ZNF536 SLC1A5 COMMD1 ZMPSTE24 APTX MCRIP2 SRPK3 UBC CBX2 PLXNB2 TTLL12 DNAJB2 MIDN ATRN MAPKAPK3 GNG12 PPP6R3 S100A2 LASP1 AGBL5 RENBP MERTK HSD17B8 NUS1 ZNF839 KLF12 PTOV1 RASA4 RELA DDB2 CHSY1 NCOA7 HSPA6 ZSCAN22 HMGN4 EFNA1 KCTD2 VAV2 MRNIP IMPACT RMND5A LURAP1 CBX4 KIF7 LY6G6F-LY6G6D DPP9 DMTN TMC8 ISL2 ARID3B MAP1LC3B MTR ZNF184 TRPV3 NRIP1 HLA-DOA DTYMK P2RX5 TMEM68 UBL4B PLXDC1 STIP1 LTA4H LY6G6F RNASE4 DGCR6 UBQLN1 ZNF608 PAMR1 CIRBP GIT1 KNL1 SHF PIK3R2 CABLES1 SCRN1 TGS1 CNIH4 GAPDH PPARA RABL6 MAGI2 SRF CFAP418 LRP3 PPP1R12C SPECC1L CORO1A SLC25A10 MXRA8 HSPA9 DISC1 C2orf42 MUC5AC ULK1 ANG SLC39A7 PDP2 LRRC14 AKIRIN1 XPNPEP3 RNASE11 MPZL1 PPP3CB MSLN SLC25A45 BIN1 PRKAB2 METTL26 MAMDC2 PTDSS1 CHMP3 RNASEH1 UCKL1 RNF103-CHMP3 POLG MPIG6B MID2 CCDC183 ELAVL3 ZNF786 PRMT5 FOXC1 TIA1 RPL5 ILF2 CPA1 NPR1 C1orf174 IMPDH1 HSPE1

Column: 40478_2021_1135_MOESM9_ESM.xlsx-Table_S1C_293T-S486E_10kb-Unnamed_16; 40478_2021_1135_MOESM9_ESM.xlsx-Table_S1E_Target_genes_10kb-Unnamed_1
Caption: 2**9**  Additional file9
Genes (246): HES7 RASA4 RXRB ZNF839 RABL6 COL20A1 ZFTA MAP1LC3B MAMDC2 NCOA2 CCSAP CHMP3 HSD17B8 PPP3CB NPIPA7 ANG GAPDH CEP290 C2orf42 MIDN ENPP3 PPEF1 NKPD1 BIN1 POLR3GL GNG12 LASP1 HSPA8 CBX2 COPE MCRIP2 PLXDC1 SPINDOC KLF12 ZKSCAN2 XPNPEP3 NEMF SLC25A45 MTR RNF103-CHMP3 NRIP1 IMPDH1 B4GALT6 IMPACT GPR180 MEGF6 NUS1 SLC39A7 ZMPSTE24 MERTK HMGB1 CFAP418 LTA4H TGS1 STAG2 PIK3R2 DDX49 CCSER1 SLC50A1 H2AC17 ZNF768 MORF4L2 RNASE4 NAE1 DNAJB2 MRNIP BIRC6 TRIM7 MPIG6B CCDC117 CBX4 PTP4A3 APTX UBP1 P2RX5 S100A2 TRIM41 CISH MUC5AC PAMR1 RASL10B SRF ISL2 KNL1 HSPE1-MOB4 NDUFS7 PSMB3 MTERF3 TMEM107 ATRN POLR3E CORO1A FBXO31 CHSY1 LRRC14 GUK1 ZNF786 ZNF608 PPP1R12C NYAP1 DTYMK RNASE11 CCT4 IDH3G FBXL14 LY6G6F CIRBP FADD RELA GJC2 ILF2 LBX1 MID2 SHF SCMH1 HSPA9 SAMD11 ALOXE3 UAP1L1 MXRA8 UBB RENBP PTDSS1 ZNF536 TGDS CNIH4 HSPA6 SRPK3 PCGF2 COMMD1 GNB2 DNAJA1 ZNF655 AGBL5 FMC1-LUC7L2 DPP9 DDIT4 ACOT7 PCYOX1 FOXC1 STIP1 NPR1 TMC8 RNASEH1 ZNF184 AVPR2 SLC25A10 ADCK5 DISC1 LUC7L2 ELAVL3 C1orf174 UBC LURAP1 SLC33A2 PPP6R3 H3C12 PLXNB2 ZBED8L UBQLN1 RPL5 MPZL1 DVL1 DDB2 HLA-DOA KIF7 LMX1B BRMS1 BCAR3 DNM1L SMAD6 HMGN4 LY6G6D RING1 UBL4B ARID3B GIT1 SLC1A5 POLG ZNF592 H4C8 TIA1 SPECC1L DGCR6 LIX1L MSLN MDM4 HOXA9 MAGI2 PTOV1 POU2F1 TTLL12 KCTD2 NPTX1 TMEM68 RRAGD RRM2 TSC22D4 L1CAM CDPF1 TNFRSF13C CPA1 NCOA7 PRKAB2 AKIRIN1 RMND5A RS1 JAK2 SLC35F2 LRP3 SPATC1L GAL3ST2 ANKRD13B UCKL1 VAV2 CCDC183 SSR4 MED23 PDP2 ST13 CBARP TRPV3 USPL1 SAPCD2 MAPKAPK3 RAB39A ESX1 PRMT5 ULK1 ZSCAN22 KMT5C SCRN1 CABLES1 HSPE1 FRMD8 EFNA1 PSMA3 SACM1L IBA57 METTL26 TMC6 DMTN GPR20 ARHGEF10L PPARA TUBA4A

Column: 40478_2021_1135_MOESM9_ESM.xlsx-Table_S1D_293T-specific_targets-Unnamed_16
Caption: 2**9**  Additional file9
Genes (108): CORO1A DOK7 RNF213 LASP1 APTX MBD6 NAE1 ZSCAN22 RABL6 ANG HSPE1 TNFRSF18 MXRA8 MSLN STAG2 MRPL23 UBL4B GPR180 RPL5 NRARP ENGASE TCP1 TMEM201 TGIF2-RAB5IF ICOSLG MDM4 SMARCA1 KMT5C RNF223 MED23 MICA ENPP3 PTP4A3 GATA5 IGF2 LTA4H ALAD BIN1 CNIH4 MLST8 MAMDC4 TTLL10 PDP2 ITPKC HRAS CYP27C1 GLT1D1 MRPL18 AIRE TGIF2 HMGN4 LFNG DTX3 HSPE1-MOB4 RNASE4 C2CD4C TGDS CDPF1 MARCHF7 AKIRIN1 NFAT5 ARHGEF25 RNASE11 LRRC14B BSG COQ8B POLE3 NUS1 RENBP CBFA2T3 MUC5AC FN3K KIF7 IMPACT POU2F1 ENO1 KNL1 GNB2 KLRG2 PSMA3 CCSAP LRRC56 MUC2 PGF ATRN USPL1 HMGB1 DNAJA1 COL6A1 RHPN1 KCNH6 SH3RF2 UBB HGFAC DVL1 MORF4L2 RIN3 C1QTNF8 NTN1 KCNQ2 RHOB HTRA3 DISC1 CCDC183 DDIT3 PLIN1 C9orf43 LEFTY2

Column: 40478_2021_1135_MOESM9_ESM.xlsx-Table_S1D_293T-specific_targets-Unnamed_24
Caption: 2**9**  Additional file9
Genes (109): ITPKC MUC5AC MDM4 MUC2 ENO1 CYP27C1 PGF DVL1 TGDS GNB2 KIF7 FN3K ICOSLG HSPE1-MOB4 UBL4B RABL6 KCNH6 KCNQ2 MBD6 TGIF2-RAB5IF RPL5 MLST8 C1QTNF8 APTX DTX3 TMEM201 ANG UBB RIN3 MXRA8 HMGB1 LTA4H LRRC56 CCSAP KLRG2 BIN1 PDP2 LRRC14B NTN1 C9orf43 LFNG NFAT5 NRARP LEFTY2 HTRA3 COQ8B HSPE1 SMARCA1 MARCHF7 POU2F1 RNF213 RHPN1 KMT5C STAG2 CBFA2T3 RHOB POLE3 RNF223 GPR180 HRAS MSLN KNL1 RENBP GLT1D1 TTLL10 IMPACT CORO1A HMGN4 PTP4A3 ENPP3 RNASE11 ALAD BSG NAE1 LASP1 SH3RF2 ENGASE ARHGEF25 DISC1 IGF2 MORF4L2 MRPL18 DOK7 TCP1 TGIF2 ATRN USPL1 MICA TNFRSF18 AIRE MED23 CDPF1 DDIT3 AKIRIN1 MRPL23 C2CD4C PSMA3 CNIH4 DNAJA1 CEP290 RNASE4 NUS1 GATA5 HGFAC ZSCAN22 MAMDC4 PLIN1 CCDC183 COL6A1

Column: 40478_2021_1135_MOESM9_ESM.xlsx-Table_S1E_Target_genes_10kb-Table_S1E_List_of_RELAFUS1_RELAFUS1-S486E_and_Rela_target_genes_bound_in_TSS_10kb
Caption: 2**9**  Additional file9
Genes (341): IGF2 FMC1-LUC7L2 LINGO1 NCOA2 MPZL1 USPL1 RIN3 AKT3 VDAC1 CCND1 ZDHHC8 CBX2 MCRIP2 CALML6 GMEB2 ST13 AVPR2 GUK1 ELAVL3 CBX4 LRRC14B FRMD8 KCNH6 VASN OVOL1 MBD6 HSPE1 KCNQ2 DDIT3 HES7 CISH CHMP3 GATA5 GAPDH KCTD2 HLA-DMA CCDC117 ODC1 LNPEP MXRA8 ANKRD13B KLF12 NCOA7 DNAJA1 NTN1 C8G CERK POLR3GL DPP9 REXO1 ADAP1 NDUFS7 TMEM201 TAF6 MLST8 SRRT DNM1L MBLAC1 TIA1 SPATA6 TRIM7 GIT1 ARL16 AKR7A2 HIPK1 RRAGD SNTB2 PACSIN3 SERPING1 CCDC183 FURIN KNL1 DGCR6 MICA UCKL1 RDH10 LTA4H TRPV3 FBXW5 ZFTA ITPRIPL1 RELA SPINDOC TMEM68 CYB5R3 KLRG2 LIX1L KLHL15 C8orf88 DPEP2 CYP27C1 METTL26 ITCH PRXL2B TNFRSF18 ELL3 NPTX1 KMT5C OAT IQCN FADD AGBL5 IMPDH1 XPNPEP3 POLG B4GALT6 LEFTY2 TRA2B CYP11A1 SSR4 NDUFAF3 TNFRSF13C RCOR2 LUC7L2 MUC2 ABCD1 SKIL FAM89A MAP4K2 ALOXE3 FN3K ZNF768 SRPK3 SLC25A45 SMARCA1 WNT7B ATP5ME NR5A1 RABL6 PRMT5 PRKACA ILF2 HOXA10 RPL7 MERTK VWA1 RENBP EFNA1 TGIF2 SMAD6 IBA57 NEMF MUC5AC SCMH1 PLXNB2 USP24 HSP90AB1 RNF213 LRP3 HES6 PPP3CB TCIRG1 KIF7 SHF LRRC14 WDR74 PWWP2B SLC12A9 UBL4B GLT1D1 ZNF839 DUS2 HSPA6 GJC2 APOLD1 SAMD11 AP3D1 LURAP1 TTLL10 COL6A1 VAV2 MIDN ADCK5 SLC33A2 PCYOX1 MEGF6 DECR2 HGFAC UBB TRIP6 AP5B1 MDM4 H3C12 ZBED8L APTX SLC66A1 NDST1 ANKRD65 HRAS ARHGEF10L UBC FBXO31 C2CD4C MSLN STX5 RAC3 ZNF608 PRDM2 RNF223 MAPKAPK3 C2orf42 MID2 HLA-DOA ENGASE LRRC56 ELF4 ATP5MGL LCN12 HEG1 BRMS1 NKPD1 MYBL2 SERF2 MORF4L1 DVL1 P4HB RS1 FBXL14 L1CAM NFAT5 NPIPA8 ANG LMX1B BSG RNF103-CHMP3 H4C8 ITPKC ZNF655 NRARP DGKZ ZNF747 USP10 TRIM41 NPIPA7 EPHB4 JUND GHR CBARP ESX1 ZKSCAN2 C1QTNF8 PFKL LCOR UNCX RMND5A SRF ICOSLG TGIF2-RAB5IF DDX49 LBX1 SYNM GAL3ST2 MKNK2 SSBP4 HEATR6 UBXN7 P2RX5 SLC50A1 PPEF1 RNASE4 AIRE DOK7 RNASEH1 MAP1LC3B TENT2 SLC25A10 RHPN1 RRM2 PGF RPL26L1 LASP1 HGS BRD1 SPECC1L ZBTB46 MAFG TGS1 GMCL1 LFNG ZNF184 HOXC5 DOT1L PPP6R3 PLIN1 IDH3G RASA4 COPE GPR20 TCF7L2 BRD2 ULK1 TSPAN33 RHOB PUSL1 KLF9 RAB1B WNT11 ZBTB44 GNG12 PIK3R2 MARCHF7 PCGF5 SLC49A3 PTP4A3 ALS2CL CBFA2T3 DALRD3 PYCR1 COQ8B SRM HMGB1 ASPNAT HMGN4 HSPE1-MOB4 BCAP31 H2AC17 PAMR1 ADAMTS7 CNIH2 STC2 CEP290 HOXA9 TNFRSF14 POLR3E NPR1 ACE MRPL23 ADORA2A PLXDC1 HTRA3 GAREM2 TMIE ARFGAP2 RAI1 MAMDC4 GBX1 ACAP3 COL20A1 S100A2 IMP4 RNASE11

Column: 40478_2021_1135_MOESM9_ESM.xlsx-Table_S1E_Target_genes_10kb-Unnamed_2
Caption: 2**9**  Additional file9
Genes (502): STAG1 GAPDH UQCC2 NLGN2 PRPF19 CST6 CLN6 C2CD4C TXNDC11 TMEM200B STXBP1 DIP2C PIK3R2 REPS1 MST1R MYO1C TGFB1I1 CD63 CCND1 PSCA MEDAG EIF3D PAN3 CDK6 BEGAIN C19orf12 ELOC RARG MICOS13 KEAP1 CTBP2 IRF5 WNK4 PDGFA METTL23 BRD2 CRLS1 HSPA4L KCTD10 TEPSIN ANKRD63 ZYX OSCP1 MC2R BHLHE40 CD47 TSC22D4 NRN1 SELENOW FAT4 EEF2KMT IER5 MTHFD2 CCM2 PDGFB HLX KCNJ12 LASP1 SEC61A1 ARID1A RARA TSC22D2 PRRT2 CSF1R REPIN1 SCPEP1 LYPLA2 FSCN1 CPA2 MKNK2 FIBP GNAI2 ARRDC4 IL11RA BCL2L1 HEXB PXN MIDN DENND2D CDSN FGD3 CCDC85C DDHD1 LMX1B FKBP5 OSGIN1 CYP2W1 KDELR1 ARPC4-TTLL3 TMEM92 RBM46 PKNOX2 WNT10A TMOD2 NHEJ1 MYO1H CRADD BCL3 COL6A6 SRP54 GLS DMRTA1 SLC30A10 APBB3 PPIG CKB CSNK1E RAD23A PACSIN2 ABHD14A ITPRIPL2 DOT1L PCBP4 SIRT7 ABHD16B SLC35A3 NYAP1 SIDT2 VARS1 DAXX RBCK1 ZNF326 TEKT5 TINAGL1 SLC38A7 NECAB2 SERTAD4 CALR UNC5B TMEM70 SKI DDX23 NTF4 PPP3CC SLC7A6 NCAPH DEF6 B3GALT5 ANKRD27 CERCAM SIRT2 RAB4B LRFN3 FOXO6 PSMB7 GID8 ATG13 KCNJ18 GCH1 AP1G2 KDM6B ZBTB47 SEMA3F ZBTB7A ZNF282 FCGRT PLPP3 ERI3 SLC25A24 PGAP3 ASIC1 VILL HRAS CHD6 EZH1 FHIP2B FURIN AGPAT1 GNA11 SLC25A12 SERPINA12 RHBDF1 UCKL1 SLC22A12 CDK1 HMGN3 GADD45A ZNF365 ZNF76 PTPRS SPP1 IPO13 RHOBTB3 PLSCR3 RBM4 ZBTB42 HSF2BP AQP12B TPD52L2 ABCA2 PLBD2 ZNF608 IGDCC4 MIA RAPGEF3 JMJD6 LOXL1 HRH1 WWP1 MB21D2 LUC7L3 DDIT4 IMPDH1 SSPN FTH1 PCSK6 NAT14 HLA-DMA ZHX3 EIF4G2 ZC3H8 BLOC1S3 CAMKK1 AHDC1 NME4 UBA6 STAMBPL1 KLHL17 TMEM119 SMARCA1 TAF6 INTS5 KLHL29 VAX2 AIDA IKBKE HSPG2 TGIF1 SH3PXD2A TLE5 CIRBP RHOF GJB4 HMGA1 SEMA3B RASSF1 PVALB VAMP5 LCAT HACD4 BROX ITGA9 GPD2 PRDM16 COL4A2 ERICH4 CLU CAMK2G ODF1 TMEM39A ITGA5 GLIS2 BOC ZNF628 B4GALNT1 ACHE AGGF1 ZNF335 BMP6 SLC8B1 POLG TRIB3 MAP4K4 ORAI1 DECR2 DNAJA2 NFE2L1 RPRD1B SIX2 LSM7 ACTB GSK3A SH2B3 ATXN7L1 RNASEH2B C1QTNF6 MAGI2 NKPD1 KLF13 GLRX UFSP1 TEAD2 PCYT2 HIPK1 COX19 TTC17 KDM1A GSE1 MAFG B3GNT8 UBE3B ACADS LHX1 DNAAF3 AHCY COL5A1 ARHGEF17 BCL9 LRSAM1 TTLL3 MVB12B AATF ZNF32 ANKRD35 FAM86B2 TNNI3 DKKL1 LRRC56 UBE2W MPG GPR146 SPDEF RCOR1 THEM6 RAI1 QTMAN HCFC2 RNF39 TRMT61A PPL C8orf76 LBR NDUFS7 AP5B1 SRRM1 IST1 ARHGAP40 C14orf132 ZFP36L2 NFE2L2 HEATR6 TIMM22 ERBIN LPIN3 AP4S1 DDOST HPN FHOD1 DR1 AXL SPATA6 ZNF655 PITPNM1 PLEKHG5 RRBP1 DUSP22 SERBP1 SYVN1 TTI1 NACC2 NEDD1 PIGQ KANK2 PPP1R9B CCDC85B PLXNA1 ITPRIPL1 NXN RHEB DYNLT4 SYNPO USP27X PWWP2B ZIC5 GJB5 ATP6V1B1 PAGR1 CNN3 TCF7L2 MEAF6 USP2 E2F3 MOSPD3 SETX ACTN4 ANKRD40 TTYH3 SLC7A5 RNF5 RRP1B SLC9A5 BCL7A PPP3CB COL4A1 SP2 STAT5B BAHCC1 ANGPT1 USP42 EHD1 FBXO6 UACA RSPO1 RIMOC1 CSF1 SMAD3 NDUFAF8 CXXC5 POFUT2 PDGFRB DIDO1 PTK2 EIF1AD ITGB5 MOB1A ZBTB7B REST NFKBIB NRBP1 LIF SIK1 NID1 OTX1 CBX4 CDIPT ZHX1 IRF1 VAMP8 WDR54 GAS2L1 SCN5A CXCL6 MISP STAC2 RALY ARID3B RPN2 ZBTB22 GADD45G SNX31 BTBD2 FKBP2 TLE3 SNF8 MTA1 NRG1 SORBS3 DSTN RBM14 HARBI1 STRN3 SLC35G2 DDR1 ZHX1-C8orf76 TWIST1 JRK CNBP SLC35A4 SMYD2 MAZ TNNT1 GRIN2D POGLUT1 SMAD6 HSPE1 MBLAC1 YWHAB STAT5A TPK1 SPPL2B RCN3 OVOL1 ZFTA GLT8D2 TEX2 HMX1 KIF13A PIP5K1B TPTEP2-CSNK1E DEPDC7 MAFK NEK9 CRIP2 AKT1 FAM53B TUSC2 GANAB ACOX3 XPO1 SIGIRR ATXN1L KCNQ4 MROH8 FAM86B1 ZIC2 LZTS3 TTLL11 RCOR2 RGS9BP RCN2 BTBD19 CDH5 MYRF DCTN1 TRMT44 CELSR2 PRKAR2B PAIP1 N4BP3 AQP12A MICALL2 WIPF1

Column: 40478_2021_1135_MOESM12_ESM.xlsx-Table_S4D_DEG_ST-EPN-RELA-Unnamed_6
Caption: stem cells, VEGF signaling, and Regulation of PTEN gene transcription (Fig. 6a; Additional file **12**)  Additional file12
Genes (1722): CBFA2T3 PDGFRB IBA57 PDE10A HS3ST3A1 ADAM12 ST6GALNAC3 DCN PLIN1 LNPEP KCNK5 TESC PECAM1 FLT1 PDZRN3 CLDN10 FLRT3 NFE2L2 KIF21B IL33R LIN28B FOXP2 CD93 JAK2 BCOR RNF207 CHSY3 ARID3A PXDNL SLC27A6 ZNF704 GABRA3 LY6H CCDC18 COLGALT2 TP73 PPM1H SYNDIG1 ZNF257 ASCL1 RDH10 PPFIBP2 RIMS3 CX3CL1 ARPC1B NR5A2 OSBPL10 STAT5A EGFL6 RERGL ANKRD10 CDHR1 TSHR TACC3 CLEC14A STXBP5L S100A2 ZNF655 FAM222A ESX1 ASXL3 MGLL LYVE1 TFAP2B SLC30A2 EPHA2 SFRP1 EHD3 MEST SCML1 MANEAL FBLIM1 GIMAP2 ERG SLC2A4RG IL4R ZFPM2 HDAC4 B2M KDM5D TMEM74B NUDT17 MTA2 CYP3A5 EEF1A2 PLA2G4C ANGPT2 TRPC6 SH3RF3 ABCB4 VWA1 ELAVL3 TMEM63C RAB26 MECOM DCXR CXCL2 ARMCX4 OTOP2 MOV10 ATP8A1 ZNF264 UNC5C KLHL25 NPTXR ZNF99 MTSS1 CACNA1G DENND10 CBX2 TK1 DDX25 PAPPA NMU KRT75 CHD5 YJEFN3 KLHL42 ESM1 CRACR2B AMIGO2 CRMP1 LAMB1 BEND4 SOX8 PRSS35 KCNQ2 PDE2A SHISA2 BRIP1 SLC47A1 LDB2 TSLP TMEM44 LEMD1 DNAJC12 ZMAT4 TPD52L1 ARID3B FAM43B NISCH SELENOM TRIM55 HOGA1 GATA5 NBPF8 DENND2D MMP25 FZD9 TDO2 COL1A1 PLPP7 PSD2 SPRY1 TGS1 ADGRG1 BMF UBE3A OLIG1 ABTB3 CREG1 GPC3 TRPC3 CALB1 VASN RPRM EIF1AY PMP22 CCDC3 TSPAN15 ABCG2 GPR161 TMTC2 MCF2L MPDU1 RBFOX1 FMNL3 ATOH7 TCERG1L NRTN TMEM255B SPTLC3 FCMR STAM2 DRP2 UTF1 UCN GCNT2 EBI3 PDZD2 MYOZ3 MEGF6 CEP68 TMEM132A TMEM255A SACK1D TKTL1 VWF PLXNB2 TBX2 CA12 SLC2A1 PPFIA3 FAM110B NOX4 GREB1 ADAMTSL4 IL18RAP RECQL4 H4C11 NCOA7 SCN3B HIF3A THOC6 BHLHE22 LPAR3 ALS2CL RASGRP3 NLRC3 C19orf81 BIK ZFHX4 F7 FAM184B ELOVL7 OBSL1 PTH1R CMIP BIRC5 LRRN2 FLRT1 ASTN1 NRG2 BCHE NRARP SPNS2 RMND5A CHSY1 NDOR1 FAH HTR2C SNTG2 HAPLN1 PRKCD SLC18A3 ARRB1 CHGA CDH10 RGS17 ISLR2 L3MBTL1 IGFBPL1 PLK4 NLRC4 DOCK3 LIPE SEZ6L2 RASAL2 P2RY1 EGFL7 VGLL3 COMP ANKRD65 PLIN2 HERC1 CORIN ADA HEYL TSPAN7 PABPC4L SAMD12 MUC12 MYT1L ETS1 FRMD4A CHRDL2 UGT8 POLK PCDHB3 MME ITGA8 ZMIZ1 MUC4 ADGRB3 POPDC1 TMEM200C NFAT5 DPY19L1 KCNA3 ACSL5 TYMS HINT1 RIN3 LAMA3 DDAH2 AP5B1 CACNA2D2 ZNF697 SRPK3 LRRC32 ZNF423 PKIA TTC39A TNFRSF21 RASL10A TRO LIF NID1 PTN PCSK2 FGD5 ARNT ARFGEF3 CASP1 RHBDL2 SLC22A16 NFASC LMF1 BEGAIN CDC7 TRIP6 GJA4 FBXO38 DPP4 P2RY14 SMIM3 VSNL1 IL1R1 INTS1 TMEFF2 CAVIN2 SEL1L3 TRAM2 MPZL2 C8orf88 RFLNB KCNA2 INAVA ARHGAP19 HPGD DLX2 ARC LARGE1 APAF1 NRXN2 TXNIP NCAPG ITGA7 MKI67 JUNB SLC39A8 DEFB124 PDZRN4 GPC1 CSMD2 IL1RAPL1 NEFH PHF20L1 PMP2 OTX2 SACK1B COL9A3 ZIC4 CLIC3 TIE1 SH2D5 LZTS1 CHML SPINT2 SLC6A6 STC1 FOXF2 TAF5 GUCA1A CEBPA SLC12A7 FOXO6 JADE2 INPP4B CXCR4 FLT4 LIX1 RGS3 LEF1 GET4 CXCL6 UNC80 KBTBD2 MYO3A DEPDC1B DISP3 CLU FAT4 GABRA2 POPDC3 KCNQ5 RGCC PPP1R16B DCLK2 TOR2A CDON FZD10 ERC2 ETV7 PMAIP1 STOX2 KCND2 PIK3IP1 PHLDA2 BMPER NUP58 CSNK1G1 KCNH6 ROR2 DKK2 THEMIS RAI2 PIK3R1 EPHA7 MAJIN CISH FOXN4 AMD1 PIEZO1 TFPI GLCCI1 RTTN SLC6A17 RHBDL1 MAP4K2 PPP1R17 CCDC122 SLC26A3 EMCN SCG5 ADGRL2 ADGRL4 PCBP3 LNX1 PRRX1 RALYL CASP4 ROBO4 TMEM270 ABTB2 HJURP CACNB1 PLEKHG4B MMP16 FASN SEMA5A OIP5 FMO2 RAB3B PCP4L1 HACL2 PCLO ADGRB1 SACK1G NALCN MED30 B4GALNT1 QTMAN MYCT1 CCN4 MALT1 SORCS2 PDGFA ENTPD1 ZWINT COL5A2 NELL1 GDAP1L1 DNM1L CHAF1B PNOC RRM2 PHYHIPL SLITRK1 EPHX4 COL9A1 ADAM33 ATP2B2 ITPKA FRK CETP MAGEA12 HSPB1 EXOC7 PLAU C11orf96 EFNA3 NPR1 PCDH12 RGS16 GABRD ESPL1 CHD3 HSD3B7 TLE1 ST8SIA3 EOMES AVPR1A MGAT3 ESYT3 LRRC17 LRP4 CRABP2 MDFI PCDH17 MAP3K3 FAM167A SLC16A7 HDAC9 ANK2 TAF7L SLC37A1 HES4 SLC7A14 CELF3 HES5 RTN4R RAB3IP GTSE1 KSR2 CASKIN1 KIF23 TBX1 SLITRK5 AXL RGL3 DNAH14 PHLDB2 SHANK3 APCDD1L IL20RA RBPMS2 DIO3 GCH1 ITGA1 CYP3A43 CEP89 ZNRF3 HMGCLL1 DLK1 EPHA10 OCIAD1 CEACAM3 FBXW2 SHTN1 PRND ZDHHC22 GALNT9 EIF1 DPT KCNE3 ECSCR GATA2 TNFRSF18 C5orf34 CDH7 HOMER1 UBAP2L CALCRL TBX3 IMPDH1 ARHGAP28 RORB UNC5A ELOVL2 LYSMD2 BRSK1 THBS1 ZNF366 THSD7A PIDD1 CDKN1C KIFC2 TIPE1 IFI16 LMO7 HS6ST1 LAMA5 NR2E1 PPP1R14A CLVS2 SH3BP5 NRIP2 FMOD LTBP2 ATRNL1 PRR16 TCF4 CHDH CPEB1 PRKAR1B LSAMP ELAPOR2 CLIC4 DCAF7 VEGFA PHIP NAV1 COL4A2 SLC9A1 USP31 ABHD15 SEZ6L SLC39A9 CCDC24 ST18 BCL11B CD248 SYT1 MAPRE3 CRABP1 ADRA2C KHDRBS3 GAD2 CCDC68 GRIK2 TSPAN8 RSPO4 PPP2R2C SLC7A10 PLS1 SSTR2 TMEM74 HSPA4L FAIM2 P2RX5 TM4SF18 MYO3B TXLNB LRPAP1 KL CADPS BAHCC1 C2CD4C LMAN2 WNT7B TBX5 LIMK1 KRAS NCAPH HS6ST2 SLC22A23 PLA2G7 PBK TRIM4 DCC TPSG1 MMRN1 DRAXIN PNPLA2 EGF PAG1 PRRG1 ZNF595 LMNB1 PTGER2 DKK1 FANCI CMTM8 VASH1 GSN GIMAP6 IGSF9 CENPE AKT3 EYA1 PCOLCE2 PDCD5 DPF3 AFAP1L2 TMEM37 NOL4L UNC119 PHF21B PLCH2 SLC22A3 SYNGR1 JPH3 ADAMDEC1 ALLC STAT5B DSP ARHGEF12 SCN7A TOX3 ENTREP2 SMPD3 PRDM2 PEX11A OLFM1 TSEN54 TMTC4 COL1A2 SPOCK3 CCND1 CR1 CRACDL RAB11FIP4 GLIS1 SLIT1 ITGA9 SCN2A ECE1 FOXD1 PRKACA MAFG GPRIN3 CERCAM CDKAL1 FGF12 TRMT2A ZIC3 ARHGEF3 KLHDC8B NOSTRIN UBE2G2 MYLIP DOT1L ZNF300 HELLS ELN RAB38 ACVRL1 TLL2 RUFY3 GALE UTY GPR146 HSPA12B GSE1 GOLGA7B ANKRD9 POU3F1 TMEM132B LGR5 ASIC2 STOM B3GALNT1 RHOBTB3 EDNRB FBLN2 CAMSAP3 IL26 CA8 FBXL6 CSPG5 DDIT4 KCNK6 CCNB2 HP1BP3 SLC23A2 CRH DACT1 ADGRF5 PLEKHG2 EOGT RASIP1 WNT11 ELK3 NHSL2 GHR KCNJ6 LPL MROH6 ICOSLG RNF43 CALD1 FEM1B ASPM MAGEL2 CD36 SCNN1G PIK3R2 ERICH4 GPR155 ADAMTS2 DIO2 CHST12 STMN2 RGMB ZNF804A MRC1 CDH24 FANCB LRATD1 VSX1 PID1 SULT4A1 HSF1 SLC4A11 FGD2 CPT1A CDC42EP5 CYYR1 CD55 ENPP1 ANO4 DLGAP5 CARD16 GABRB1 KIAA0408 ASB5 IBSP RPS4Y1 RRAD MAPK11 MAGI3 PIM3 TAFA2 CD40 FAM135A GRM3 TTYH2 BRPF3 SLC6A8 BTG3 CYP27C1 ZNF536 RAPGEF5 PARP14 RAB37 PDE8B ECT2 JAG2 SNAP25 CUX2 SCN3A NCAPH2 CABP7 ZFTA MUC2 LYPLA1 CHGB PF4V1 MYO7A BAX TBXT MAPK8IP1 CDKN2B EXTL1 KCNJ3 CRYBA4 NOS1 CROCC MEX3D ZMYM5 SLC6A3 MCF2 IL17RA PLSCR2 RELA NCEH1 FAR2 ESPN HES6 FBP2 THSD7B ZNF589 KANK3 HEPH C2CD4B GPSM1 GEN1 CNOT9 CD247 SLC7A3 NRP2 SLC1A3 NAT1 ARHGAP45 CEMIP2 CACNA2D3 FAM162B RNF130 SP5 MFNG CAMK2B H1-6 LAMC3 TMEM45B COL4A1 RALGPS2 ANGPTL6 ATP6V1C2 SLC52A3 CYP26B1 CD82 CFAP410 CHLSN AHCYL1 ANTXR1 ANKLE1 IRX3 RAC3 EPOR CCDC141 MT3 COX19 COL6A5 SORCS1 LAMC2 REPS2 SIX3 CBLN2 NPTX1 KCNC4 BUB1 TICRR SLITRK4 WNT2 TMEM71 NFATC4 VSIG10L CARD10 NDST2 TNC SLC6A13 HRH3 KIF21A BHLHA15 PAPSS2 PCDHB8 HOXD4 PTPN20 C3orf70 ADAMTSL2 CIB4 JAKMIP3 DOC2B DISP2 P4HA3 SHISA8 ZBTB24 PDE4D CA10 EME2 KLC1 EPPK1 SPTA1 CEL SHC1 CAMK2N1 SGK2 HES2 BTRC TRAM1L1 MIIP ANKRD53 NR1I3 CTSK SYCP1 SPRED1 COL18A1 CD163 CKAP2L ZNF521 CYP4X1 IGFBP1 C7 ONECUT2 CACNA1D PAK5 OSBP2 ERVMER34-1 CDH11 TPSAB1 LHX6 WIF1 GRHL3 OLIG2 TENM1 TMEM204 EPHB2 LARP4B KLF12 SMOX FGF18 QPCT FGFRL1 DOK4 FAM241A COL6A1 ZNF185 TNFAIP6 ST8SIA2 LPCAT1 TWIST2 AAK1 SOSTDC1 NDST1 RNF213 RUNDC3B RPS6KL1 TMEM200A MAMDC4 SIDT1 FABP5 ESCO2 CXCL8 TBC1D9 CELF4 AIF1L AAGAB SLC4A3 ADGRD1 TPBG ANKRD13B MSI1 RAP1GAP IGFBP3 BRSK2 CD72 RASL11B INSM1 NTNG2 FKBP5 FGD6 POU2F1 CA2 GADD45G ENG ISG20 MTMR7 GBP3 CFH INPP5A GUCY1A2 MTSS2 NHLH1 ELAVL4 BMPR1B EFNA2 ADCY4 GNG3 PRR5 SEC61A1 ARHGAP25 TMEM35A PHLDA1 SOCS3 SLC25A37 SNED1 NDC80 HELZ2 KBTBD12 CADM3 PCSK6 NID2 UNC5B DYNLT2 TAS2R10 CLCA2 MICALL2 ADAM18 PLXDC1 SCUBE3 FGF11 TOP2A IRX5 NAB2 APBA3 ONECUT1 VIPR1 DSEL STK39 POC1A ADCK5 OXR1 TCF15 NUDCD2 HMX1 ADAP1 SREBF2 JUND QSOX1 RIMS2 PLCL2 L1CAM CLEC3A POLD4 BTC CCSAP CDK1 STEAP1 FLI1 CPLX1 ITPKC FOXF1 FREM2 CDC14B SEMA6A VASH2 GPIHBP1 RCOR2 TNFAIP2 MCMBP PTHLH BEST3 IGDCC4 SCG3 SLC19A1 IFI44 MXRA8 MGAT5B LRRC42 FGFR3 CXCL5 ATAD3B NPB COL6A3 SHISA6 CASP5 ASB9 EDIL3 IL3RA PRDM11 DUSP6 SLITRK2 GK5 ACOT7 FZD2 VPS50 TFPI2 RBFOX3 ZNF75A SCLY KRT6B SCN5A DLL4 ABCB1 SOX11 SLC13A4 GRAP SAPCD2 EGR1 PRSS12 ANO2 TCIRG1 CDH5 TMEM182 HERC6 SMTN CASQ1 CELF5 PCDH8 ALAS1 SIRAL2 LYN STARD4 DGAT1 LSMEM1 ARK2C OTUD7A DHH PTP4A3 BCL11A MATN3 CADM1 DENND6B ICMT TLX1 DBI ZDHHC8 BOK PEAR1 ACP3 DKK3 PLEKHH2 HOMER2 OPCML GRIN2C SALL3 GRM1 TRPC4 BDNF VWDE PCSK1 PKDCC SLC2A6 WFIKKN2 SACK1H RERG PCDH18 GABRQ FAM171B NYNRIN PTGFR ECE2 AXIN2 ZNF385C ZNF215 BTG1 IQSEC1 TMC6 PANX1 PTPRS DPYSL4 CSGALNACT1 TRIB1 ELF3 GRM8 ISOC1 EDA TNS1 SPESP1 MOXD1 IGDCC3 UBE2QL1 CPT1C TNFRSF25 TBX15 ZNF93 NR6A1 ADPRH KCNK3 DPP9 MAPT FANCM RGS20 ECEL1 SETD9 ALX3 LIN7A SZRD1 TGM2 ITGA5 TBC1D8B ATAD3C OLFML3 GAD1 ADAMTS19 TBC1D31 ERCC8 CCSER1 CADM2 SLCO1A2 MC2R TMEM234 KIF1A ERO1B EPS8L1 PFKFB2 RASEF N4BP3 BSN MPPED2 RHOU XKR6 FBXO31 LAMP3 GALNT16 PIK3R3 HS3ST3B1 ST6GALNAC5 FAM43A CACNA1I ST6GAL2 VCAM1 DCAF12L2 CNGA3 ADCYAP1 PLA2R1 LAMA2 A4GALT ZNF557 IRF1 CYP1B1 TNK2 AFF2 LHX2 EFNA5 ETS2 COL23A1 GDF10 STAT6 ADSS1 TAL2 CDK5 ANKFY1 IL18R1 MDK MYO1B GRIP1 XIRP2 SLC35D3 KCNJ4 SLC38A5 LUM ADAM23 PDGFRA CYRIA RGS7BP CARHSP1 USP22 BRINP2 IQGAP2 TTYH1 TRIM9 HACD4 EPHB3 PPARGC1B STAB1 SH3BP1 SLC10A4 TMEM132C CDC25A KANSL3 PCOLCE ADORA2B ZIC2 ADCY5 ASCL2 GPR137B MINAR1 NEUROD1 ARHGAP4 SH3BP2 PPP1R14B PLG STMN4 PACSIN3 RUFY2 CYP26A1 TNFSF10 MEX3A ELFN1 CDH22 PREX1 MYLK2 EPHB4 EXO1 ASPHD1 OPRK1 ACE DLG5 TSC2 BRINP3 ING5 NAALAD2 EBF2 CAPN10 GPR85 TRERF1 FBLN1 EPHA3 ERCC6L2 IER2 ZIC1 DHX58 DUSP4 MTFR2 CAMTA1 SLFN5 AKT1S1 GPC6 SHROOM4 ABCA8 GAS2L3 HSPG2 PNMA3 LFNG CELSR3 INSR LARP4 CDC25C LRRC75A CA4 FZD1 TNPO1 DTL APOLD1 DCAF4L1 SLC26A7 ANO1 GPR153 ALPL CNTNAP2 CLDN5 IRAK2 HOOK1 MLKL TIMELESS L3MBTL4 CRYM PLXNC1 GPX3 DDX3Y FGF10 PIP5K1B PRSS2 SLC29A4 HK2 LAIR2 NHS DDX49 KIF26B ARAP3 CCM2L SHB CDK5R1 PLCB1 SLC7A8 IRAK3 HLA-F NCKAP5L TNIP2 DUSP26 ENPEP COL14A1 JAKMIP1 GPHRB KIAA0319L GPR158 COBLL1 SLC36A1 DSCAM GLI2 TP53I11 RAB33A NDRG4 SCARA3 NBEAL1 ABCG1 ABCA6 ZFR2 MAP7D2 KIT BAIAP2L1 SUSD4 F2RL2 NCOR2 NRIP1 PRLHR ZIC5 ZNF491 LMOD1 PGBD5 TINCR TNFRSF4 ZNF114 SOX5 CCL18 EDNRA SLC35E4 DCX MEAK7 RGS5 FHDC1 KLHL14 PDE3A PLEKHA8 HAP1 AREG MR1 DIPK2B GALNT14 CACNA1H BIN1 ETV4 SLCO4A1 DISC1 USP9Y IL7 BLACAT1 FRZB PTPRG PDCD1LG2 LYST BCL6B SOCS1 ROBO1 DNASE1L2 SLC12A2 FAM174B PWWP2B SLC2A12 CA11 ELF4 TNFRSF13C FAM163A ELL3 NRXN1 OAF CXCL1 CHST1 IGSF3 PSMB2 RPH3AL ZNF492 CHL1 IRAG2 CBLN4 LRFN5 SPTLC2 ACTN2 NR2F2 CACNA2D1 ADGRA2 MAPKAPK3 EPAS1 GRK5 KCNK10 ADAMTS1 RGS4 PRDM16 SLC38A4 ADGRV1 ZNF154 CERK MAST1 ESAM ZFY DLX1 DACH1 SCN1B APBA2 MIDN KREMEN1 GUCY1A1 CROT NRP1 CAMK4 CES3 VAV2 MEX3B KCNA1 NOTCH3 MXRA5 SERPINE1 AIM2 TMEM200B SOWAHC ZNF569 GINS2 BTNL9 RBMS3 BGN SLC33A2 ARHGAP42 RTN2 PLXDC2 NPAS2 GUCY1B1 MCM10 VPS35L PANK1 RIMBP2 IGLON5 FNDC11 SYT7 HIGD1B RNF144B MFAP2 CCDC187 BICDL1 SCN8A IL1R2 EPHA8 MAP1LC3C DYRK1B GAREM2 IL17RB CMTR2 CCDC102B ASPSCR1 TPCN2 CASZ1 AVL9 GRIA2 KIF7 ANKRD13C SDC1 INSYN1 PLAGL1 PCDH1 ZNF442 CLSPN ST8SIA4 ANKDD1A SAP30L DUSP10 GALK1 SNAI2 NSG1 SLC38A11 MORC2 RARRES1 AREL1 VAT1L APMAP FAP ADCYAP1R1 JCAD BEX5 SLC22A8 CASKIN2 NGFR CNTN5 RASGRP1 STARD8 GRB14 MERTK ITGBL1 KIF26A GSX1 TRIM2 TMEM51 CLDN11 NCAN KCNK1 DIRAS1 OSR2 NUP210 RUNDC3A LMO1 TXK EHD4 TSPAN4 EPS8 KCNT2 TWIST1 LPA FOXQ1 RAB7B GJC2 SLCO2B1 ABCA9 NAPB SLC6A11 ZEB2 LINGO1 GCGR AFAP1L1 NALF2 CALB2 OSBPL7 AKIRIN2 IKBIP ITM2A NALF1 LRRTM4 IRAG1 SPECC1 PYCR1 FCHSD1 PGF NOTUM AP3B2 TKT MICAL2 CNTNAP1 CBX4 ATP11A ACSS1 CSPG4 ABLIM3 GPLD1 ARHGDIA GNAL EWSR1 DDB2 CNTN4 SYT13 B4GALT6 B3GALT1 PDZK1 PBX3 KLHL4 PSMG4 TBC1D30 CTSC HMCN1 STUM RBM25 DGKB LACC1 ASPA COL3A1 DMRT2 SQSTM1 TSPAN33 ELAVL2 TES JAG1 LRP8 SRXN1 ELK4 KIF20A FAM110D SDSL GABRB3 TSPAN18 NES CYB5R5 RXRA CNIH2 STARD10 CYP7B1 DNM3 ZNF780B SLC44A5 SEMA5B SAMD14 ADCY8 NRK EBF1 BAIAP2 CACNA1B SDS ALCAM RNF103 VIRMA GJC1 ANPEP PON2 PDE5A FXYD2
